Paper: PMC2778656
Source: Rummagene, which extracts columns of genes from supplementary tables. Genes are given as human symbols even where the study used another organism, and not in the table's order.

Column: 18_2007_Article_6553.nxml--Gene
Caption: by 17β-E2+P in both menstrual and late proliferative phase explants are presented in Table **6**  Genes affected by 17β-E2+P in explants of both menstrual and late proliferative phase endometriumALPPAPODCHST7CYP26A1GREB1IGFBP1SCGB1D2SCGB2A1SLC7A8C20orf42CFTRFLJ11082ITGB6LXN
Genes (5): CDA, DKK1, MAOA, SPARCL1, THBD

Column: 18_2007_Article_6553.nxml--Gene_Symbol
Genes (13): ALPP, APOD, CFTR, CHST7, CYP26A1, FERMT1, GREB1, IGFBP1, ITGB6, LXN, SCGB1D2, SCGB2A1, SLC7A8

Column: 18_2007_Article_6553.nxml--Symbol
Genes (15): DIO2, DKK1, DPP4, F13A1, FGL2, GJA4, MAOA, MARCKS, MFAP2, MMP11, NFIB, PRUNE2, RBP4, TGFB3, THBD
